Paper: PMC9991042
Gene lists read by software from the paper's tables and supplementary files (Rummagene). Names were converted to human gene symbols, whatever the organism studied; row order is not kept.

Column: ehac818_supplementary_data.docx-2-Gene
Caption: Detailed methods are presented in the **Supplementary material online**  Click here for additional data file
Genes (19): ACTA2, ALPL, BGLAP, BMP2, BMP4, CCL2, CNN1, COL1A1, HPRT1, MAPK1, MAPK11, MMP1, MYH11, RAB11A, RUNX2, SPP1, TAGLN, TNFRSF11A, TNFRSF11B
